Gene lists read by software from the paper's tables and supplementary files (Rummagene). Names were converted to human gene symbols, whatever the organism studied; row order is not kept.

Genes (20): ASB9 HMMR IGFBP3 ISG15 KLF5 MYCN NEDD9 NEFL NEFM PCK1 PHC1 RASGRF1 SERPINA3 SERPINA5 SERPING1 SYT1 TIMM44 TMSB4X TNS2 TRAF3IP2
Column: mmr-22-03-1868.nxml--Gene_name
Caption: developmentally downregulated 9 (NEDD9) (50). The present study identified 83 candidate genes for T2DM (**Table IV**)  Candidate gene identification for type 2 diabetes mellitusGene nameCCR4CELCKS2CPA2CTRB1DKK3DPYSL3EFHD2EFNA3FHITFXYD3GAD1GIPC2HMMRISG15KANK4KLF5MDFICNCF4NEFLNEFMNEU3NHLH2PAIP2BPCK1PLA2G1BPLXNA1PRIM2PRSS2REG1AREG1BRENBPRPS19BP1SERPINA3SERPINA5SFTPDSIX6SLC22A3SMOC1SPINK1SYT1TCTEX1D1TENC1TIMM44TMPRSS2TMSB4XB, Downregulated, n=37Gene namesSERPING1ANKRD23ASB9CDK2AP2CHD5CHL1CTGFEDN3ESM1FAM105AGALNT14GLIS3IGFBP3KCNG3LPAR3MBNL3MCOLN3MYCNNEDD9NXPH1ODC1PCOLCE2PHC1PIGAPLA1APPM1EPPP1R1ARASGRF1RCAN2SLC2A2TMEM27TMEM37TRAF3IP2UBL3UNC13BZNF610ZNF697

Genes (83): ANKRD23 ASB9 CCN2 CCR4 CDK2AP2 CEL CHD5 CHL1 CKS2 CLTRN CPA2 CTRB1 DKK3 DPYSL3 DYNLT5 EDN3 EFHD2 EFNA3 ESM1 FHIT FXYD3 GAD1 GALNT14 GIPC2 GLIS3 HMMR IGFBP3 ISG15 KANK4 KCNG3 KLF5 LPAR3 MBNL3 MCOLN3 MDFIC MYCN NCF4 NEDD9 NEFL NEFM NEU3 NHLH2 NXPH1 ODC1 OTULINL PAIP2B PCK1 PCOLCE2 PHC1 PIGA PLA1A PLA2G1B PLXNA1 PPM1E PPP1R1A PRIM2 PRSS2 RASGRF1 RCAN2 REG1A REG1B RENBP RPS19BP1 SERPINA3 SERPINA5 SERPING1 SFTPD SIX6 SLC22A3 SLC2A2 SMOC1 SPINK1 SYT1 TIMM44 TMEM37 TMPRSS2 TMSB4X TNS2 TRAF3IP2 UBL3 UNC13B ZNF610 ZNF697
Column: mmr-22-03-1868.nxml--A_Upregulated_genes_n_46

Paper: PMC7411335
